Gene lists read by software from the paper's tables and supplementary files (Rummagene). Names were converted to human gene symbols, whatever the organism studied; row order is not kept.

Genes (1699): A2M AACS AARS1 AARSD1 ABCA1 ABCC9 ABI3BP ACACA ACE ACKR3 ACOD1 ACOT7 ACP3 ACTA2 ACTB ACTG1 ACTL6A ACTN1 ACTN4 ACVRL1 ADAM12 ADAM15 ADAM19 ADAM8 ADAM9 ADAMTS1 ADAMTS10 ADAMTS12 ADAMTS15 ADAMTS2 ADAMTS5 ADAMTS9 ADAMTSL1 ADAR ADGRA2 ADGRD1 ADGRE1 ADGRE5 ADGRF5 ADGRL4 ADM ADSS1 AEBP1 AGO2 AGTRAP AHNAK AIF1 AKR1A1 AKT1 ALDH18A1 ALDH2 ALDH3B1 ALDOA ALKBH5 ALOX5 ALOX5AP ALYREF AMACR AMFR AMIGO2 AMMECR1 AMOTL2 AMPD3 ANGPT2 ANGPTL4 ANKRD37 ANKRD44 ANLN ANP32B ANP32E ANTXR1 ANXA1 ANXA2 ANXA3 ANXA5 ANXA6 AOAH AOC3 AP1B1 AP1S2 AP2A2 AP2S1 APBB1IP APEX1 APLNR APLP2 APOBR APOD APOE APP APPL2 AQP1 ARAP1 ARAP3 ARF4 ARF5 ARG1 ARHGAP22 ARHGAP30 ARHGAP31 ARHGAP45 ARHGDIB ARHGEF10L ARHGEF7 ARID5B ARL6IP1 ARL6IP6 ARPC3 ARPC4 ARRB1 ARRDC3 ARSI ASAP1 ASNS ASPN ATAD2 ATF3 ATF4 ATOX1 ATP13A2 ATP1A1 ATP5F1A ATP5F1B ATP5F1D ATP5F1E ATP5MC3 ATP5ME ATP5MF ATP5PD ATP6V0A1 ATP6V0C ATP6V0D1 ATP6V0E1 ATP6V1C1 ATP8B1 ATRNL1 ATXN10 ATXN2 ATXN7L1 AUNIP AXL AZIN1 B2M B3GALNT2 B3GNT3 B4GALT5 BAG1 BAHCC1 BAIAP2 BANF1 BASP1 BBX BCAT1 BCLAF3 BEX3 BGN BHLHE40 BHLHE41 BICC1 BIRC5 BLVRB BMP1 BMP2K BNIP3 BRD2 BRIX1 BSCL2 BSG BST1 BST2 BTG1 BUB1 BZW2 C1QA C1QB C1QBP C1QC C1QTNF1 C1QTNF3 C1QTNF6 C3 C3AR1 C4B C5AR1 C6 CALD1 CALM1 CALM2 CALR CALU CAMK1 CANX CAP1 CAPG CAPN2 CAPNS1 CAPRIN1 CARD19 CARS2 CASP12 CAT CAV1 CAV2 CAVIN1 CAVIN3 CBX3 CCAR1 CCDC124 CCDC28B CCDC80 CCL11 CCL5 CCL7 CCL8 CCN1 CCN2 CCN3 CCN5 CCNA2 CCND1 CCNG2 CCR1 CCR2 CCR5 CCT2 CCT3 CCT5 CCT6A CCT8 CD14 CD163 CD248 CD274 CD300A CD300LB CD300LD CD300LG CD302 CD33 CD34 CD36 CD37 CD44 CD47 CD48 CD52 CD53 CD68 CD72 CD74 CD81 CD82 CD84 CD93 CDC42 CDCA3 CDCA8 CDH11 CDH13 CDH5 CDK1 CDK6 CDKN1A CDT1 CDV3 CEBPA CEBPB CEBPD CELF1 CELF2 CEPT1 CERK CFB CFH CFL1 CFL2 CFP CHAF1B CHMP4B CHP2 CILP CIP2A CISD1 CKAP2L CKAP5 CKS1B CLDN12 CLDND1 CLEC10A CLEC2D CLEC3B CLEC4D CLEC6A CLIC4 CLMP CLN8 CLSTN1 CLTA CLTC CLUH CMA1 CMPK2 CMTM6 CNBP CNDP2 CNN3 CNOT12 CNOT7 CNOT9 CNP COG4 COL12A1 COL14A1 COL15A1 COL18A1 COL1A1 COL1A2 COL3A1 COL4A1 COL4A2 COL5A1 COL5A2 COL5A3 COL6A1 COL6A2 COL6A3 COLEC12 COMT COPS2 CORO1A COTL1 COX4I1 COX5A COX5B COX6A1 COX6B1 COX6C COX7A2 COX8A COXFA4 COXFA4L2 CP CPA3 CPLANE1 CPQ CPT1A CPT1B CPTP CPXM1 CREB3L1 CREG1 CRIM1 CRIP1 CRIP2 CRISPLD2 CRLF2 CRYAB CRYZL1 CS CSDE1 CSE1L CSF1R CSF2RA CSGALNACT1 CSNK1A1 CST3 CST6 CSTF1 CTHRC1 CTNNA1 CTSA CTSB CTSC CTSD CTSH CTSK CTSL CTSS CTSZ CUL3 CUL7 CXCL10 CXCL12 CXCL14 CXCL9 CYB5A CYB5B CYB5R1 CYBA CYBB CYC1 CYGB CYP1B1 CYP26B1 CYP51A1 CYP7B1 CYTH4 CYYR1 DAB2 DAP DAPK1 DAXX DAZAP2 DCAF13 DCAKD DCLRE1C DCN DCP2 DCXR DDAH1 DDB1 DDIT3 DDIT4 DDX21 DDX27 DDX39B DDX5 DDX60 DEK DENND2A DENND4B DENR DES DHRS1 DHRS3 DHRS7 DHX58 DKC1 DLC1 DLGAP5 DNAJA1 DNAJB1 DNAJC21 DNAJC7 DNAJC9 DNMT1 DOCK2 DOCK6 DOK2 DPEP1 DPEP2 DPP4 DPT DPYSL3 DRAM1 DSE DST DTX3L DUSP1 DUSP10 DUSP6 DUSP9 DUT DYSF E2F1 E2F4 EBF1 EBNA1BP2 ECE1 ECM1 ECSCR EDF1 EDNRB EEF1A1 EEF1B2 EEF1D EEF1G EEF2 EEIG2 EFEMP1 EFHD2 EFTUD2 EGFL7 EGFR EGLN1 EGLN3 EGR1 EHD2 EHD4 EIF1 EIF1AD EIF1AX EIF2AK2 EIF2S2 EIF3B EIF3C EIF3D EIF3E EIF3F EIF3G EIF3H EIF3I EIF3K EIF4A1 EIF4B EIF4EBP1 EIF4G1 EIF4G2 EIF4H EIF5 EIF5A EIF6 ELAC2 ELMO1 ELN ELOC EMB EMCN EMILIN1 EMILIN2 EMP1 ENG ENO1 ENPP2 ENTPD1 ENTPD6 ENY2 EPAS1 EPHA2 EPRS1 EPS15 EPSTI1 ERH ERO1A ESAM ESD ESF1 ESM1 ESR1 ESYT1 ETF1 ETNK1 ETS2 ETV5 EVI2A EXOSC8 EXT1 EZH2 F11R F13A1 F3 FABP4 FABP5 FADS1 FADS2 FAM117B FAM133B FAM162A FAM216A FASN FAU FBLIM1 FBLN1 FBLN2 FBN1 FBXL5 FCER1G FCGR1A FCGR2B FCGRT FCHO2 FERMT3 FES FGD3 FGD5 FGL2 FKBP10 FKBP1A FKBP4 FLI1 FLNB FLOT1 FLT1 FN1 FNBP1 FNDC1 FNDC3A FOLR2 FOSL1 FOSL2 FOXO1 FRMD4B FRMD6 FSCN1 FST FSTL1 FTH1 FTL FUCA1 FXR1 FXYD1 FXYD5 FXYD6 FYB1 FYTTD1 FZD1 FZD4 GABARAP GADD45A GADD45GIP1 GALK1 GALNT6 GANAB GART GAS6 GAS7 GASK1B GATM GBE1 GBP2 GBP3 GBP4 GBP5 GBP6 GBP7 GCLM GCNT2 GDA GFPT2 GGT5 GHITM GIMAP4 GIMAP6 GJA1 GJC1 GLB1 GLI3 GLIPR2 GLIS2 GLIS3 GLRX GLRX5 GLTP GLUL GM2A GMFG GNAI2 GNAS GNB1 GNB2 GNG11 GNGT2 GNPDA1 GNS GOLM2 GOLPH3 GPC1 GPC3 GPIHBP1 GPNMB GPR146 GPR153 GPR35 GPSM3 GPX1 GPX3 GPX4 GPX7 GRAMD1B GRINA GRK5 GRN GSN GSPT1 GSR GSTM2 GSTO1 GTF3A GUSB GYS1 GZF1 GZMB H1-1 H1-2 H1-3 H1-4 H2AC11 H2AC20 H2AZ1 H2BC11 H2BC12 H2BC3 H3-3B H3C1 H3C3 H3C6 H4C16 H4C8 H6PD HACD4 HAUS7 HCLS1 HDAC2 HDGF HDGFL3 HEG1 HELZ2 HERC6 HEXA HFE HIGD1A HILPDA HK1 HK2 HK3 HMGA1 HMGN1 HMGN3 HMOX1 HNRNPA0 HNRNPA1 HNRNPA2B1 HNRNPA3 HNRNPAB HNRNPD HNRNPDL HNRNPH1 HNRNPL HNRNPM HNRNPU HP HPCAL1 HPF1 HPSE HSBP1 HSP90AA1 HSP90AB1 HSP90B1 HSPA1B HSPA4L HSPA5 HSPA8 HSPA9 HSPB8 HSPD1 HSPE1 HSPG2 HSPH1 HTRA1 HTRA3 IARS1 ICAM1 ID1 ID3 IDH1 IDH3B IER3 IFI35 IFI44 IFIH1 IFIT1 IFIT2 IFIT3 IFITM2 IFITM3 IFNAR2 IFNGR1 IFRD1 IFT22 IFT25 IGF1 IGF2BP2 IGFBP3 IGFBP4 IGFBP7 IGSF6 IL10RB IL13RA1 IL15 IL17RA IL18BP IL1B IL1R1 IL1RN IL21R IL33 IL33R IL34 IL3RA IL4R IL6ST ILRUN IMMT IMPDH2 INCENP INHBB INPP5D INTS6 IPO5 IRAK3 IRF1 IRF5 IRF7 IRF8 IRGM ISG15 ISLR ITGA1 ITGA4 ITGA6 ITGAM ITGAV ITGB1BP1 ITGB2 ITGB3 ITIH5 ITM2A ITM2B ITM2C ITPK1 ITPR3 ITSN1 JAK1 JMJD6 JPT1 JUN JUNB JUP KARS1 KAT7 KCMF1 KCNAB2 KCNN4 KCTD12 KDELR2 KDM3A KDM7A KDR KIF11 KLF2 KLHL12 KMT5A KNSTRN KPNB1 KRTCAP2 KTN1 LAMA4 LAMC1 LAMP1 LAMP2 LAPTM4A LAPTM4B LAPTM5 LARP1 LARS1 LAYN LBP LBR LCN2 LCP1 LCP2 LDHA LDLR LFNG LGALS1 LGALS3 LGALS3BP LGALS9 LGALSL LGI2 LGMN LIFR LIG1 LIMA1 LIMD2 LITAF LMNA LMO2 LOX LOXL1 LOXL2 LOXL3 LPL LRG1 LRIG1 LRP1 LRPAP1 LRRC17 LRRC25 LRRC32 LRRFIP1 LRRK1 LRRN4CL LSM4 LSM5 LSM7 LSM8 LSP1 LST1 LTA4H LTBP4 LTC4S LUM LXN LY6E LY6S LY86 LYN LYVE1 MAD2L1 MAF MAFB MAFF MAIP1 MAN1C1 MAN2A1 MAN2B1 MAN2B2 MAP2K1 MAP3K1 MAPK6 MARCHF1 MARCKS MARCO MARK3 MARK4 MATN2 MATR3 MBD3 MCAM MCL1 MCM2 MCM3 MCM5 MCM6 MCRIP1 MCTS2 ME1 MEDAG MEF2A MELK MEOX2 MEST METAP2 METRNL MEX3C MEX3D MFAP2 MFAP4 MFAP5 MFGE8 MFNG MGAT1 MGAT4B MGP MGST1 MIF MITF MIX23 MKI67 MLEC MMP12 MMP13 MMP19 MMP2 MMP3 MMP9 MMRN2 MPEG1 MPHOSPH10 MRC1 MRC2 MS4A7 MSN MSR1 MSRB1 MTA1 MTAP MTDH MTHFD1L MTHFD2 MTSS1 MXD4 MXRA7 MXRA8 MYBBP1A MYBL2 MYC MYCBP2 MYEF2 MYH9 MYL12A MYL6 MYL9 MYLK MYO10 MYO1F NAA10 NAA38 NAA50 NAA80 NAAA NACA NACC1 NAMPT NAP1L1 NARS1 NASP NBL1 NCAPD2 NCAPH NCF1 NCF2 NCKAP1L NDRG1 NDUFA12 NDUFAF1 NDUFB10 NDUFB5 NDUFB6 NDUFB9 NDUFS2 NDUFS7 NDUFS8 NECAP2 NEDD4 NEK2 NFAM1 NFE2L1 NFIC NFYC NGF NHERF2 NHP2 NID1 NID2 NINJ1 NISCH NME1 NME2 NOC2L NOD1 NOLC1 NOP56 NOP58 NOS2 NOTCH1 NOTCH3 NOTCH4 NPC2 NPEPPS NPL NPLOC4 NPM1 NPM3 NR2F1 NRARP NREP NRP1 NRROS NSD2 NSUN2 NT5C3A NUCB1 NUCKS1 NUCLEOLIN NUDC NUDCD1 NUDT4 NUF2 NUP155 NUP35 NUP37 NUP43 NUP85 NUPR1 NUSAP1 OAF OAS2 OAS3 OASL OAT OAZ1 OGN OGT OLFM1 OLFML2B ORAI1 ORC6 OSBPL8 OSBPL9 OSMR OSR1 OSR2 OXCT1 P2RX4 P2RX7 P3H4 P4HA1 P4HA2 P4HB PA2G4 PABPC1 PADI4 PAFAH1B3 PAIP2 PALLD PAM PARP1 PARP10 PARP11 PARP12 PARP14 PARP9 PARVA PBXIP1 PCBP2 PCBP4 PCDH1 PCDH18 PCGF2 PCK2 PCLAF PCOLCE PCOLCE2 PDAP1 PDE2A PDE4B PDE7A PDGFA PDGFB PDGFRA PDGFRB PDIA3 PDK1 PDLIM5 PDSS1 PEAR1 PEBP1 PECAM1 PF4 PFDN1 PFDN2 PFKL PFKP PFN1 PGAM1 PGAP6 PGK1 PHB2 PHC2 PHGDH PHLDB1 PHYHD1 PI16 PICALM PID1 PIGQ PIK3AP1 PIK3CD PIK3CG PIK3R1 PIK3R2 PIM1 PINK1 PIP4K2A PITPNA PITPNC1 PKM PKNOX2 PLA1A PLA2G15 PLA2G7 PLAA PLAC8 PLAU PLD3 PLD4 PLEC PLEKHA1 PLEKHO1 PLIN2 PLK2 PLOD1 PLOD2 PLPP1 PLPP2 PLPP3 PLTP PLVAP PLXND1 PMEPA1 PMP22 PNP PNRC1 PODN POLD2 POLR1C POLR1D POLR2G POLR3F POM121 POR POSTN PPA1 PPFIBP1 PPIC PPID PPP1CA PPP1R14B PPP1R3B PPP4R2 PRC1 PRCP PRDM1 PRDX1 PRDX5 PRDX6 PRELID2 PRELID3B PRELP PREX1 PREX2 PRF1 PRG4 PROS1 PRPF19 PRR13 PRRC2C PRRX1 PRSS23 PRXL2B PSAP PSAT1 PSIP1 PSMA6 PSMA7 PSMB10 PSMB2 PSMB3 PSMB4 PSMB7 PSMB8 PSMC3 PSMD12 PSMD3 PSMD4 PSMD7 PSME3 PSMG3 PSTPIP2 PTAFR PTBP1 PTGES PTGFRN PTGIS PTGR1 PTGS2 PTMA PTMS PTP4A3 PTPN18 PTPRB PTPRC PTPRJ PTTG1IP PTX3 PWP1 PXDN PYCARD PYGL QKI QSOX2 RAB11FIP5 RAB1A RAB28 RAB3IL1 RAB8B RABGGTB RAC2 RACGAP1 RACK1 RAD21 RAD23B RAD51 RAE1 RALGDS RALY RAMP2 RANBP1 RANGAP1 RAP1B RAP2B RARRES2 RARS1 RASA3 RASA4 RASGRP4 RASIP1 RASSF4 RBBP7 RBL1 RBM3 RBM39 RBM47 RBMS1 RBP1 RCAN1 RCC2 RCN3 RCOR2 RCSD1 RDH10 REEP5 RELL1 RGCC RGL1 RGMA RGS1 RGS10 RGS5 RHOA RHOB RHOJ RIGI RIN2 RNASE4 RNF125 RNF126 RNF128 RNF130 RNF149 RNF213 RNPEP ROBO4 RP2 RPN2 RRM2 RRN3 RRP1 RSAD2 RSRP1 RSU1 RTCA RTCB RTL8A RTL8B RTP4 RUSC2 S100A11 S100A13 S100A16 S100A4 S100A6 S1PR1 SAE1 SAMD9L SAMHD1 SAP30 SASH1 SASH3 SAT1 SCAMP2 SCAMP5 SCARA3 SCARA5 SCARB1 SCARF2 SCD SCD5 SCN1B SCN7A SDC2 SDC3 SDC4 SDCBP SDF4 SEC61G SEH1L SELENOF SELENOH SELENOP SELENOW SELPLG SEM1 SEMA3A SEMA3F SEMA4A SEMA6A SEMA6D SEMA7A SEPTIN10 SEPTIN4 SEPTIN5 SEPTIN9 SERBP1 SERINC3 SERPINB2 SERPINE1 SERPINE2 SERPINF1 SERPING1 SERPINH1 SERTAD4 SESN1 SET SF3B2 SF3B3 SFPQ SFR1 SFRP1 SFRP2 SFRP4 SGK1 SGPP1 SH2B3 SH3BGRL3 SH3BP5 SH3D19 SH3KBP1 SHANK3 SHISAL2B SHMT2 SIRPA SKAP2 SKI SKP1 SLC11A1 SLC15A3 SLC16A3 SLC20A1 SLC25A3 SLC25A39 SLC25A4 SLC27A1 SLC28A2 SLC2A1 SLC30A4 SLC31A2 SLC36A1 SLC39A14 SLC43A2 SLC43A3 SLC48A1 SLC6A6 SLC6A9 SLC7A5 SLC7A8 SLC8A1 SLC9A9 SLCO3A1 SLFN5 SLIT3 SMARCB1 SMC4 SMOC2 SMOX SMPDL3A SMTN SNRK SNRPD3 SNRPE SNRPF SNX18 SNX2 SOCS3 SOD2 SOD3 SOX12 SOX9 SP110 SPARC SPARCL1 SPATS2 SPI1 SPIRE1 SPON1 SPP1 SPPL2B SPRED1 SPRY1 SPRY4 SPTAN1 SPTBN1 SQLE SQSTM1 SRGN SRM SRPK1 SRPX SRPX2 SRSF1 SRSF4 SRSF6 SSB SSR3 SSRP1 STAB1 STARD8 STAT1 STAT2 STEAP2 STEAP4 STING1 STIP1 STK3 STOM STRAP STT3B STXBP2 SUB1 SULF1 SULF2 SUMO2 SUSD3 SVEP1 SYK SYNCRIP TACC1 TAF15 TAGLN TAGLN2 TAPBP TARS1 TATDN1 TBC1D2B TBXAS1 TCEA1 TCF20 TCF4 TCN2 TCP1 TEAD2 TECR TENT5A TEP1 TES TET3 TFAM TFDP1 TFRC TGFB1 TGFB1I1 TGFB3 TGFBI TGFBR2 THBS1 THBS2 THBS3 THEMIS2 THOP1 THY1 TIFA TIGD2 TIMM13 TIMP1 TIMP2 TIMP3 TINAGL1 TIPARP TIPE2 TIPIN TK1 TLE5 TLK2 TM4SF1 TM6SF1 TMEFF2 TMEM106A TMEM140 TMEM170B TMEM176A TMEM176B TMEM248 TMEM252 TMEM263 TMEM45A TMEM50A TMEM70 TMEM86A TMEM88 TMEM9 TMEM98 TMPO TMSB10 TMSB4X TNC TNFRSF12A TNFRSF1A TNFRSF1B TNFRSF21 TNFRSF9 TNK2 TNS1 TNXB TOMM20 TOMM5 TOMM70 TOP2A TOR1AIP1 TOR1AIP2 TOR3A TPD52 TPI1 TPM1 TPM2 TPM3 TPM4 TPP1 TPPP3 TPSB2 TPT1 TRAFD1 TREM2 TRIB3 TRIM25 TRIM28 TRPS1 TSC22D1 TSPAN4 TSPAN7 TSPAN9 TSPO TTC3 TTI1 TTLL4 TTLL5 TTYH3 TUBA1A TUBB TUBB2A TUBB6 TUT7 TXN TXN2 TXNL1 TXNL4A TYROBP UBA2 UBC UBE2L6 UBE2M UBE2R2 UBE2S UBFD1 UBR5 UCHL3 UCK2 UCP2 UGDH UGGT2 UHRF1 UNC93B1 UQCC2 UQCR10 UQCRC1 URB2 UROD USP1 USP14 USP18 UTP11 UTP18 VARS1 VASH1 VCAM1 VCAN VCL VCP VDAC1 VEGFA VEGFB VEGFD VGLL3 VIM VLDLR VSIR VWA1 VWF WDFY2 WLS WNT5A WNT7B WWP1 WWTR1 XAF1 XDH XPO1 YAP1 YARS1 YBX3 YES1 YPEL3 YPEL5 YWHAE YWHAG YWHAQ YWHAZ ZBP1 ZEB2 ZFP36 ZFP36L1 ZFP36L2 ZFPM2 ZMYM6 ZNFX1 ZNRF3 ZSWIM6 ZYX
Column: Table2.xlsx-TableS2_SpatialBiomarkers-Symbol

Paper: PMC11959564
